Gene lists read by software from the paper's tables and supplementary files (Rummagene). Names were converted to human gene symbols, whatever the organism studied; row order is not kept.

Genes (454): FCGR2A, SLC37A2, ETNK1, SEMA4B, B4GALT3, KDM6B, NPC2, SEC24B, LGALS9, SLC35B1, IL10RA, MAFF, CEACAM4, IL27, PROCR, FSCN1, CSRNP1, TAB2, LILRB1, MALT1, PHIP, FFAR2, IFIH1, RETN, SDF4, SGSH, LEMD2, LGALS3, AKAP11, SLC11A2, TFRC, CXCL1, GZMB, C1RL, PILRA, SYNGR2, SLC60A2, CD274, CD22, TRIM26, IGSF8, TAGAP, BIRC3, MMP14, LILRA1, RHBDF2, CTSC, FOXP4, CD9, CXCL2, SLFN5, RUFY1, ICOSLG, IL1B, SELL, CASP3, OSTM1, ZC3H7B, NOC4L, IL4R, CTNNB1, SNX10, ZYX, RIPK3, CLEC4E, PYCARD, NINJ1, GPR68, F11R, IL6, ST3GAL1, B4GALT1, ABCA1, SLFN11, CLEC4A, STAT1, PRKAR1A, TNFAIP3, LCP2, NR1H3, PSME3, TMEM208, CD14, DCP2, ETV3, HK3, SLC15A3, CCL5, SOCS3, CD55, DLL1, CCRL2, CSF2RB, IRF7, NECTIN2, SIGLEC7, IDO1, NAMPT, ICAM1, PPA1, CCL20, ACSL1, CLEC2B, FPR2, PSMB5, CXCL5, TLR4, SIGIRR, CCL24, CLEC2D, SLC12A4, HBEGF, CDKN1A, NEK6, PLEKHA2, ENG, IRAK3, CTSL, DERL2, RHBDD2, TMED4, ITGA2B, MAGED2, SLC9D1, TWSG1, SLC30A1, REL, TAPBP, TNFRSF9, MAP3K3, TYMP, NR1H2, CST3, SEMA4A, CCND2, CD69, GK3, ITGAV, RAP2C, PTPRJ, DGKA, ADAP2, ODC1, PLIN2, PIGG, B4GALT5, CD86, BAG6, GPNMB, NOCT, MLKL, FCGR1A, APOL6, USP12, FCER1G, TLR1, XAF1, MATK, MAFK, NFKB2, MERTK, IL4I1, RIPK1, RIGI, FCER2, CLEC6A, ADAMDEC1, CSGALNACT2, TM9SF2, RBM3, ITM2B, TLR8, TNFRSF1A, VEGFA, MARCO, NR3C1, OLR1, TUT7, IL18, ISG15, IFI44, FPR1, TNFRSF1B, KTN1, PTGIR, ITGB2, TMEM120A, CLDND1, RC3H1, SIGLEC10, SIGLEC14, ENTPD7, GANAB, JUNB, FCN1, IGFBP4, CLIC1, PML, GCNT1, ZFP36, TBK1, TYROBP, NOD2, PARP14, TAP1, FCGR2B, LILRB3, CCL18, PLXNA1, CHST11, CCL4L2, ST6GALNAC4, FCAR, AGRN, NOTCH2, PTX3, PFKFB3, CD93, SOD2, LTA4H, RIPK2, TNF, CASP4, CCR5, SLAMF7, TIPARP, IL23A, BCL3, SIGLEC9, PIM1, TNFAIP6, CCR7, TGFB1, GCA, CIITA, PDCD5, BAX, CCR1, EDN1, SLC15A4, SLC9A6, CCL3, SLC43A2, TNFRSF14, SLC11A1, ADORA2A, UQCR11, SEMA4C, TBP, VPS18, HSPA1B, CEMIP2, TNFSF13, MXD1, SLC7A5, IL6R, DCP1A, CD226, DUSP1, LRRC4, TRIM21, FKBP5, CLEC7A, PSMB9, INHBA, PPIB, BCL2A1, AQP9, VPS4A, BCL6, ATF5, ERP44, ENTR1, ADRB2, WARS1, THBS1, GPR183, TUBB6, PSME1, STAT5A, NCOR2, TRIP10, S100A10, MPZL1, PSMB8, CXCL16, MICA, SLC12A7, MEFV, CYP1B1, HDAC6, ZNF281, RAB13, SPHK1, TFCP2, FADD, PLK3, SLAMF8, SLC43A3, BFAR, IL1R2, CXCL8, PLXNB2, SLCO3A1, SIRPA, CLN8, TMEM165, EZR, TLE3, RIN2, DAXX, HAT1, ITGAX, SRC, FZD1, IRF2, IL1RN, ENTPD4, CLN6, PSMB2, PLEKHF2, VCPIP1, CD53, GLIPR1, SP100, CD83, CXCL3, SERTAD1, CEBPD, SDC4, TOR1AIP2, FGL2, CD81, CCL7, AEBP2, CA2, CALU, PLAUR, IL27RA, CHCHD2, IL6ST, GOLGA3, FCGR3B, CTNS, PHLDB1, MEF2D, LAIR1, SERTAD3, RELA, IL3RA, TANK, SLC39A8, MMP9, APOL3, CD48, CD44, GBA1, PLXND1, MT2A, PRPF4, HPRT1, STAT2, STEAP4, IL7R, CD38, EBI3, OTUD1, CLEC4D, CFLAR, GNB4, TPM4, LILRB2, PTGS2, CLEC12A, FCGR2C, KEAP1, STAT3, LILRB4, SERPINB2, GBP4, OGFRL1, S100A12, S100A4, CRLF2, CLEC5A, SAMHD1, SLC71A1, FURIN, PSME2, MCEMP1, NAIP, HIF1A, VCAN, SMPDL3A, SLC25A22, GPR84, NFAM1, CASP1, GADD45G, SAMSN1, B3GALT4, CD163, HIVEP2, IL2RG, CCL4, CD33, XIAP, TREM1, CD84, CD151, NFE2L2, IL15RA, PSMB10, HCK, XKR8, TRAF1, SRSF3, MMD, NDST2, LILRA5, CCL23, HAVCR2, RPL37A, PPP1R15B, UPP1, TNS3, ATP13A3, IL10, MAP3K8, CD300LF, PNPLA6, RELT, DSC2, CASP8, PSMB1, CXCR4, TLR2, ERLIN2, CD300A, CD40, TNFRSF12A, DUSP2, FOS, GNA15, FUCA1, CCL2, RFFL, C6orf120, ADA, FCGR3A, ITGA5, SLC2A6, LCN2, PSTPIP2
Column: Table_2.xlsx-RPKM-values_-_samples-Gene_names
Caption: references (11, 37, 42, 43), plus housekeeping genes and in-house specific targets, see also **Supplementary Table S2**  AmpliSeq primers and AmpliSeq RPKMs  Click here for additional data file

Genes (589): SMPDL3A, VPS4A, CADM4, MMP13, DUSP2, ASB13, ABTB2, TREM1, TRIM26, IL7R, CCL18, CD19, ITGAV, LILRB2, BAD, MERTK, ACVRL1, SLC2A14, KBTBD11, RUFY1, IL12B, TRIP10, SPSB1, SLAMF8, TMEM165, CD82, KLRG1, POU3F1, HBEGF, CEACAM5, SLC7A1, GBA1, CD55, SELENOP, MX2, CDKN1A, INPP5D, SYNGR2, CRLF2, HRH2, TREM2, CLEC12B, GAPDH, SLCO3A1, SETD3, LTC4S, B4GALT5, C1orf159, PRKAR1A, CCR5, IL23A, ITGAX, TLR1, TARM1, ERLIN2, CLN8, HAUS4, MAGED2, SLC12A7, KEAP1, DSC2, MEIS1, PMEPA1, TPST1, CFLAR, BCL9, HDC, EDN1, TM9SF2, RELT, FCER1G, CLEC9A, SULF2, PLIN2, CD22, NT5E, ARHGAP26, TREML1, IL2RG, FGL2, ABCC1, ADAM28, PILRB, PDGFA, MEF2C, ZC3HC1, SLFN12, PPP1R15B, MMP9, CD300LG, IL27, LCP2, BTLA, PPT2, MCAM, CD53, SLC2A13, NFATC2, IL33, PTGS1, NCAM1, REL, DERL2, TAB2, MATK, NEK6, RPL37A, PDGFD, MAFK, TAPBP, LGALS1, SLC11A2, MPP7, TMEM231, GGT5, GPSM2, SIGLEC10, PTPRT, IL15RA, TWSG1, MEF2D, IGSF9, GALNT15, FNDC3A, PDE4B, VLDLR, IFNG, SLC6A4, MS4A3, LGALS9, CD83, SLC60A2, SNW1, TNFRSF21, BACH1, FADD, SGSH, TNFSF13B, ERGIC1, ANGPT2, CTSG, HOMER1, SIGLEC7, CHST15, OAS3, HIF1A, LPP, CXCL11, GPR84, PSTPIP2, DPP4, IL3RA, NRP2, GCNT1, PPARG, CXCL16, TMEM208, ZC3H7B, NCOR1, IRF2, ERP44, FCER2, LY6K, SRGAP2, RELA, ITM2B, PANX1, C5AR2, PDCD1LG2, ACOD1, CD86, TBK1, TMEM120A, CREB3L2, STAT5A, NCEH1, GOLGA3, AEBP2, DPEP2, GNB4, TMEM222, TLR9, RBM3, CD36, CXCR4, PDCD1, CASP4, CAMK2G, PIM1, HPRT1, LEMD2, RBL1, CD226, STAT1, KATNA1, CTSL, ABCA2, PLK3, SNN, LILRA1, FUCA1, FAM3A, IL2, NAMPT, MYO10, CCL7, SPIB, SLC43A2, LIPG, LILRB5, CD28, CYP1B1, WNT5A, SORD, LRCH1, ZYX, CXCR2, STAT2, SOCS7, LRRC4, LAIR1, DUOX2, VEGFA, RIPK3, ADGRE3, HEY1, SLC7A11, APOL3, CLEC10A, CST7, PLXNB2, TYMS, LMBRD1, NOCT, ADGRL2, PIGR, GLT8D1, TOLLIP, IL1R2, SEMA4A, CLEC2B, SUCO, LY75, TIAM1, CD48, AKAP11, ARG1, P4HA2, MBD1, FAM20A, LPA, EXTL3, DLL1, CD84, TLR6, CSGALNACT2, PLXND1, PTPRJ, HRH1, SERPINA1, LCK, SLC35B1, ABCA1, GDF15, NFXL1, SEMA4B, VPS18, TNFAIP6, PSMB5, CEACAM20, SLFN5, GLG1, ACKR3, TMED4, PECAM1, OSTM1, NINJ1, SLC7A2, CSF2RB, COL6A1, DAAM1, MGAT1, LGALS3, ST3GAL1, AQP9, NIBAN1, ERBB4, PRKACB, CXCL2, PILRA, LTBP2, CLEC2D, CCL5, TXNRD2, CXCL14, ATF3, TANK, TMEM209, CSGALNACT1, HFE, CNTNAP3, HAT1, SERPINA3, CA12, PNPLA6, LTBP1, NDST1, COL7A1, INTS2, NAIP, TNIP3, CXCR3, FZD4, IL12A, B4GALT1, IL1RAP, RCN1, CLEC4A, IL6ST, CFB, SPRED1, SCHIP1, SLC11A1, BCL2A1, PLEKHA2, GPR183, EPHA7, FOXP1, SIGLEC9, SPHK1, S100A12, ITGA7, CLEC1B, LMLN, TPM4, TMEM62, EPHB2, DTX2, CHI3L1, TAGAP, CDCP1, SOD2, DCBLD1, SCARB1, ITGB8, CASP3, GDAP1, CLDND1, SLC9A1, ADAMTS4, CXCL8, HS3ST6, TMEM67, SLC1A3, NRIP1, SLC16A10, NCOR2, LILRB4, FCGR2A, WARS1, ERLIN1, RIPK1, THBS3, ATP10A, FKBP5, PSME3, SLC39A8, ENPP1, CST3, TMEM161B, TMEM94, ANGPTL4, CTNS, SLC16A1, IL18BP, CD274, SSTR2, APOL6, VPS54, TLR7, TNFSF13, NFAM1, NOTCH2, IL10RA, SASH1, FAM20C, SDF4, HDAC6, TFRC, C1RL, PSME2, DUSP1, INHBA, GCA, ADGRG3, ADA, FURIN, MET, TRAFD1, IGSF8, SERPINE1, MAFF, SLC13A3, CD3G, PTGES, PDE3B, CD200, TNFRSF10D, CERS4, ADRB2, PIGG, ITGA2B, GDA, CD34, SLC43A3, GANAB, PPIB, APC, BAX, MLKL, SLC46A3, CD81, ENTPD7, ST3GAL2, ORM1, IL27RA, TREML2, ODC1, PDCD5, LIPN, KREMEN1, SIGLEC5, ADORA2A, SNX10, FOS, MICA, TNS3, NOTCH3, IL6R, FFAR2, TLR8, OLR1, UACA, PLXNA1, TNFSF9, CLEC5A, TYROBP, BCL2L1, RAB5A, ENTPD1, FCGR1A, B3GALT4, CD300A, LY86, USP42, PYCARD, SLAMF7, FLG2, MEFV, MRC1, EBI3, SIGLEC12, MMP14, ENTPD4, SIGLEC15, HK3, CLEC7A, C6orf120, CIITA, NOX1, ATP13A3, COMMD3, GLIPR1, CEACAM18, TNFRSF9, BAK1, RAP2C, B4GALT3, ITGA5, NTSR1, NRP1, SIGLEC8, MTMR7, TLK2, LYPD2, GPR180, CXCL5, TNFRSF1A, NDST2, MMP24, CCRL2, PSMB2, LILRA3, CEACAM21, KDM6B, CASP12, RHBDD2, ACSL1, TBP, SLCO4A1, TMEM132A, CEACAM19, GCNT2, CLEC12A, MARCO, FLVCR1, TNFRSF14, F10, BAG6, LUZP1, TBL1X, CEMIP, FCRLB, SIGLEC14, CALU, SLC31A1, SDC4, AZU1, ADAMDEC1, SAMSN1, THBS1, BCL11A, PTPRM, PLXNA4, PTGIR, DUOX1, FLT1, SCN5A, F3, TFCP2, MXD1, CD151, IRF7, CASP1, CHST12, TNFSF8, SERPINE2, COL5A1, JAK2, NR1H2, IL15, UQCR11, NPC2, SIRPA, ADCY3, SLC7A5, CCR4, RC3H1, PLEKHF2, MPZL1, BCL2, SLC9A6, L3MBTL1, HCAR2, CCL2, CCL8, JUN, LILRB3, CD33, GPR68, TLL2, ATP1A4, CASP8, CD163, CLN6, FGG, CD177, SIGIRR, CTLA4, SP100, CSF3, MSR1, PODNL1, OGFRL1, CLEC4D, SLC71A1, XIAP, MED13L, NFKB1, EFNB2, SERPINB2, LILRA5, GPNMB, ICAM1, MAP3K3, SLFN11, NR1H3, TIGIT, CXCR1
Column: Table_2.xlsx-AmpliSeq_hu-target-genes_list-Target_Genes_Human_AmpliSeq_Monocyte_Tolerance_Primer_Panel
Caption: references (11, 37, 42, 43), plus housekeeping genes and in-house specific targets, see also **Supplementary Table S2**  AmpliSeq primers and AmpliSeq RPKMs  Click here for additional data file

Genes (190): MANBA, P2RY13, ST3GAL1, GPR68, SORT1, HPX, IL7R, PILRA, ATRN, DSC2, CD93, CD40, ADA2, NRP2, ITGA5, ASPN, PLAUR, NT5E, ANTXR2, LAMP3, SCARF1, DAG1, CD109, VSIR, CCR7, IGFBP7, JAML, LAMC1, LILRB1, EMILIN2, ITGB3, PTGS2, PLOD2, PLAU, LRP1, SLAMF7, ACSL1, SLC19A1, ITGA2B, CD300A, NAGPA, CD101, CEACAM1, NECTIN2, SLC1A3, DNER, FGL2, ITGAM, CLEC7A, CLU, MEGF9, LRRC25, MPEG1, MERTK, F5, PLXDC2, ADAMDEC1, NCAM1, MARCO, SEMA3C, PROCR, SUSD1, IL17RA, MMP9, SLC7A11, GLB1, FCGRT, IL6ST, FCN1, SIGLEC5, TNFRSF1A, ACKR3, ICAM1, CPM, CPVL, IL4I1, HP, CD55, HLA-DRA, CHST2, PIK3IP1, SLC40A1, QPCT, SIRPB1, SERPINA3, SLC30A1, QSOX1, CFP, VCAN, IL3RA, MGAM, ITGB1, TNFAIP6, ITGB2, CD82, TFRC, CD44, SORL1, NEGR1, GGT5, SELL, FOLR2, CLEC12A, LIPN, GYPC, DPEP2, CD99L2, CLEC4D, ADAM15, RNASE2, KIAA0319L, FAM20A, ENTPD4, CD274, TMEM219, FAM20C, SIGLEC14, IFNGR1, P2RX1, ANGPTL4, TTR, OSCAR, SPN, APOH, CD302, ADAM8, PECAM1, SLC3A2, TMEM231, CD4, ITGB8, MCEMP1, SIGLEC10, CEMIP2, AHSG, CCR2, ITGA4, CRLF2, APLP2, GLG1, TNFRSF4, TNFSF14, FCRLB, APP, A1BG, GASK1B, TPST1, SERPINA1, FCGR1A, FZD2, SULF2, ORM1, MILR1, TLR6, CD80, F11R, IL6R, SLC9A1, EREG, LY75, TMEM87A, CA12, CLEC4E, P4HA2, SEMA4B, SLAMF8, CPD, C19orf38, CD36, CD83, SLC44A2, CD276, CR1, CLEC5A, LDLR, IL1RAP, LILRB2, SLAMF1, CD37, PRNP, TPCN1, HSD11B1, STAB1, FUCA2, KREMEN1, C16orf54, IL1RN, MET, ADAMTS13, LCAT
Column: Table_4.xlsx-Tabelle1-Unnamed_13
Caption: and Hochberg. Adjusted p-values ≤ 0.05 and fold changes ≥ 1 were considered significant (**Supplementary Table S4**)  List of significantly changed glycoproteins  Click here for additional data file

Genes (698): GALNT6, MANBA, VIPR1, NEU1, MLEC, SLC39A10, HFE, B4GALT7, ACKR3, BTN3A3, APOH, FURIN, GNS, SLC40A1, TMEM161B, RNASE1, SLC22A4, GGT5, HYAL2, GPA33, GDE1, NOTCH1, PLA2G15, AZU1, ARSB, LMAN2L, SCAP, POMT1, STIM2, TMEM231, SORL1, P4HA1, ERO1A, IL7R, TOR3A, HLA-DRB1, UXS1, MCOLN1, HGSNAT, ITGB6, EFNB1, SIDT2, CSF2RA, TWSG1, JAML, ATP6V0A2, IFNAR1, LNPEP, TOR1AIP2, PTAFR, FCGR1A, VCAN, MGAT4B, PRNP, ITIH1, SLC29A3, LTF, ADAMTS13, EPDR1, FCRLB, PON2, MEGF9, ARSD, FLT1, CERS6, CD244, MMP19, TMEM131, CSF3R, NUMA1, EXTL2, ADRB2, SLC26A2, CFP, CEMIP2, ADAM28, RPN1, FLRT2, MAN1A1, TLR1, IDUA, CD109, CLDND1, FAM234A, CD55, DAG1, SPP1, HNRNPK, SLC5A6, GLB1L, KCNE3, IL10RA, PIGO, AMBP, MAN1A2, PIGN, ENTPD6, TLR5, FCGR2B, QSOX2, KIAA0319L, CNNM3, SLC2A3, LYPD3, IL6ST, MINPP1, TMED10, TNFRSF4, CRELD2, GUSB, FAM20C, TMEM9B, VSIR, TPCN1, CNNM4, CRLF2, APLP2, SLC38A9, PRG2, MET, GPR35, DCBLD1, PTX3, OGFOD3, GP1BB, HRH2, STT3A, ANPEP, IGF1R, ACP2, GLG1, LRRC8C, GINM1, CTSC, PPT1, GGH, H6PD, EOGT, CD1D, CD37, ADAM17, EDEM2, SDF4, CLN5, SERINC1, CD302, SLC12A4, EPX, DSE, SLC36A1, SLC12A6, ATP13A1, C6orf120, SLC17A5, GALNT3, P4HTM, FCN1, CD83, LYSMD3, ECE1, LAMC1, GPR65, SLC24A4, ABCC4, SERPINA5, CLN3, FCGR3A, APOB, GPR68, ADAM9, TMX3, ENPP4, P2RX1, ITGAE, CLEC2B, NEMP1, MR1, LMBRD1, APP, SIGLEC10, NRCAM, FGA, CD300E, PKD2, ST3GAL1, CRIM1, SF3A3, ITGB2, SIAE, LRRC8A, XYLT2, NUP155, FAM20B, MOGS, B3GLCT, CD68, DNER, ITFG1, CSGALNACT2, KIAA2013, PTDSS2, F2, OLR1, TOR1A, CHST14, NDST2, BST1, RNASE3, ANTXR2, TMEM106B, CD80, SERPINE2, CD200R1, THBS4, MELTF, TMED9, ITGA2B, TLR4, PLPPR2, B3GNT8, IL6R, LRP1B, PLOD2, P2RY13, B3GAT3, CEACAM4, MGAT4A, RNF167, LY75, MMP9, SLC8A1, TM2D3, TTR, HPX, TRPV2, MANF, CTSA, FUCA2, MARCO, NUP214, ABCC3, TRAM2, ASPN, HEXB, DNAJC10, ABCD3, EMC1, SIGLEC5, CD93, CD300C, ENTPD4, PTPRA, SLC8B1, ITGA7, PLXNA3, ADA2, GPR141, SERINC3, HACD2, PIGG, C5, ATG9A, THBD, IKBIP, EMP1, SLC44A2, LGMN, FCGR2A, IL12B, XYLT1, SLC11A1, ERGIC3, P2RX5, ABCA7, EBI3, PANX1, TLR2, CD40, PIGX, QSOX1, B4GALT3, GGCX, CHPF2, CCR2, LCN2, SEMA4D, PLXNC1, GPAA1, PLOD1, SLAMF7, LMBRD2, TNFRSF1B, SERPINH1, A2M, SEMA4B, NCSTN, IL6, GRN, CES1, A1BG, NAGPA, FOLR2, CD14, CEACAM6, CALR, HPSE, ICAM3, CTSG, PSMB1, HAVCR2, COMP, EDEM1, ASGR2, CANT1, MCEMP1, NUP62, ICAM1, SLC37A2, SLC7A5, LMAN2, ITPR1, ITPRIP, ST14, SLC4A7, LILRB1, PLAUR, CA12, CRELD1, GLMP, GBA1, PLAU, CLPTM1, SLCO4A1, ADAM8, SP1, ERGIC1, VLDLR, TMEM219, COLGALT1, GGT7, PNPLA6, SIRPB1, CRISPLD2, SCARF1, CD9, VIM, SLC2A1, ABHD12, CEPT1, CLEC7A, MESD, TM2D1, SLC38A12, TNFSF14, DPP7, ALB, APMAP, PTGFRN, CCRL2, ANGPTL4, POMGNT2, CDCP1, BTD, GLCE, EMC10, IFNGR1, SPCS3, ITGB3, EVI2B, LRG1, P3H1, LDLR, TGFBR1, PLBD1, GLT8D1, SECTM1, PTPRJ, TXNDC15, PGAP6, MGAT5, NCAM1, C19orf38, PGAP3, SLC29A1, ATP5F1B, ERMP1, CD151, CD33, FKBP9, CERS2, SLC49A4, TMEM259, RNASE2, CD53, PLVAP, GXYLT1, FRRS1, TNFSF8, ITIH2, SERPINB2, POFUT2, IGF2, TNFRSF1A, TGOLN2, MPZL1, KTN1, CNPY3, CD4, SEL1L, MFSD8, P4HA2, CCDC47, ENG, SLC35A5, ADAMDEC1, FUT4, PTPRC, GALNS, NUP210, RNF149, SYPL1, CEACAM8, ACSL1, STT3B, CSF1R, TPCN2, TFPI, SIGIRR, PFKP, C4A, EIF2AK3, TREM1, NUCB1, POFUT4, CHSY1, SEMA3C, ADCY9, TMEM94, THBS1, IGF2R, TM9SF1, SULF2, POGLUT1, CSF2RB, LILRA1, RNF130, POMT2, CD47, CXCR2, TMC8, NAGA, C4BPA, INSR, TMED4, PROCR, PRTN3, NOTCH3, SLC36A4, YIPF3, ITGAX, FKBP7, OSCAR, PTPRE, SLC12A9, STIM1, NAAA, SPPL2B, PCYOX1L, SLC46A1, HYOU1, CLPTM1L, NDST1, NCEH1, LRP1, AGFG1, GLB1, RABL6, C3AR1, HEXA, CES2, GALNT10, TMEM87B, SUCO, CR1, PIEZO1, F11R, CLCN6, S1PR4, CHST13, PIGT, TMEM214, SELP, F5, NHLRC3, CLEC4A, BSG, GPR108, VSTM1, OIT3, ENTPD7, GP9, ERN1, ADCY7, POFUT1, DSC2, SIL1, FCAR, ITIH4, RELT, SLC43A2, C1RL, ITGAM, PLOD3, TMEM245, TPP1, KREMEN1, SLC9A9, PLXND1, QPCT, ATF6B, CHST15, ENTPD1, STS, ITM2B, NAGLU, TNFRSF14, LFNG, GNPTG, DNASE1L1, YIPF1, PPIB, SLC19A1, ADAM10, ITGAV, CEACAM3, IGSF8, SLC12A7, GPR180, VTN, PGAP1, GALC, OLFML2B, CLCN3, B4GALT1, LMF2, PCYOX1, HLA-DRA, CTBS, ERLEC1, HSD11B1, AGA, MAN2A2, IFNAR2, TPST2, NT5E, ITGA4, SLC1A3, ITGB8, SLC11A2, TPST1, COL6A1, ATRN, ABCA1, IL13RA1, PTGS1, SLC39A6, RELL1, MIA3, ATP1B3, ITGB5, TNFAIP6, IDS, KLKB1, CPQ, GAA, TTYH2, SRGN, TM7SF3, TM2D2, PSMA1, NRP1, PRCP, GPNMB, HLA-DPB1, FPR3, PTTG1IP, SUN2, CD82, MBTPS1, NPC1, IL17RA, CPVL, SLC43A3, TMC6, BTN2A1, DNASE2, SGSH, SLC2A13, CDH5, SLC9A1, CD99L2, SLC22A15, BPNT2, GANAB, ITGB1, SIRPB2, PLBD2, ALG9, SIGLEC7, P2RX4, ACP3, TMEM87A, EMILIN2, STAB1, CADM4, GASK1B, PLXDC2, GNPTAB, FAM174A, B3GNT2, EXTL3, EREG, CRTAP, APOC3, FCGR2C, FGG, SPRING1, RNASET2, HM13, TOR2A, SUSD1, IL27RA, EFEMP1, AHSG, TGFB1, ACVR1, ST3GAL2, POMK, LY96, SLC2A5, POGLUT3, MERTK, ASPH, MILR1, CXCL16, MAN1C1, SLC9D1, SMPD1, APOD, PLXNB2, ANO6, MFSD11, CD226, LIPN, EDEM3, IL4R, IL1RAP, CPD, MAN2B1, TLR6, FKRP, PSMA6, CEACAM1, GALNT1, SEMA6B, CCR1, ST3GAL6, ATP7A, ENTPD5, PLXNA1, FCGRT, CHST11, SLC4A2, MGAT2, CD99, SLC7A7, TSPAN14, B4GALT4, ATP6AP1, TIMP1, ERO1B, STEAP3, RCN1, CD300A, NEGR1, ITGA5, MEGF8, LRP10, PECAM1, TGFBR2, RNASE6, IL2RG, LRRC25, SELENON, OS9, ATP1B1, LCAT, MPEG1
Column: Table_6.xlsx-Tabelle1-Gene_names
Caption: at a lesser level after S. aureus stimulation when compared to the PAMP stimulations (**Supplementary Table S6**)  List of signiificantly changed proteins in contrast PAMP vs. S. aureus  Click here for additional data file

Genes (302): CLEC6A, IL1R2, PSME3, MMD, TAGAP, TNFAIP6, CCL2, FOS, OTUD1, SP100, PARP14, TFRC, MLKL, PLAUR, PYCARD, PIM1, PTGS2, GLIPR1, HAT1, CD38, CXCL2, SLFN11, TRAF1, JUNB, SLC9D1, ISG15, BCL2A1, S100A4, CASP3, CCL3, IL27, SIGLEC14, SRSF3, SLC11A1, PILRA, ZYX, CXCL8, TAPBP, ADA, PSMB5, TNFAIP3, HBEGF, LILRB3, RC3H1, XAF1, FGL2, SYNGR2, ST3GAL1, LILRB4, IFI44, TNS3, HIF1A, LILRA5, BAG6, SOCS3, SLC39A8, PLIN2, SOD2, CLDND1, CHST11, TUBB6, CLEC7A, TRIP10, GCNT1, CD81, LRRC4, HDAC6, IGSF8, PHLDB1, TAB2, ATP13A3, PROCR, NINJ1, FCGR3A, IL4I1, MERTK, LTA4H, DLL1, TNF, TMEM165, NR1H3, MARCO, SEMA4A, B3GALT4, TBK1, NECTIN2, SDC4, PNPLA6, TNFRSF12A, CD163, SERTAD3, SLC7A5, TLR8, CD44, ITGA2B, GPR183, CD48, SERPINB2, DUSP2, MCEMP1, SEMA4B, IFIH1, FCN1, SEMA4C, PSMB9, SLC12A7, RETN, PPA1, TIPARP, SNX10, DUSP1, RAB13, CD9, CSGALNACT2, TBP, LILRB2, SIGIRR, SLC25A22, IGFBP4, TYMP, SLC37A2, B4GALT1, C1RL, CCL18, MAGED2, MMP14, IL1B, FCGR1A, MICA, TLR1, TNFRSF1B, FUCA1, CDKN1A, VCPIP1, CCL23, NFKB2, PSMB8, MMP9, MAP3K8, ETNK1, TGFB1, SDF4, THBS1, CD300LF, MAFK, SAMSN1, PSTPIP2, USP12, FCGR2B, CA2, CXCL1, STAT3, CFLAR, CD69, FFAR2, FCGR2A, NAMPT, ICAM1, INHBA, SLC11A2, SMPDL3A, ADAP2, SIGLEC10, ERP44, ZNF281, STAT2, CCR1, IRF7, CCL4L2, CTNNB1, B4GALT5, RIPK3, CCL20, PTX3, IL1RN, SLC30A1, TUT7, IL23A, IL2RG, STAT1, IL7R, EZR, PFKFB3, RIPK2, IL18, CEACAM4, ADAMDEC1, CCRL2, SLAMF8, MPZL1, CXCL3, CTNS, ETV3, SIGLEC7, FCGR3B, MAFF, CLEC2D, TNFRSF1A, DSC2, EBI3, OSTM1, GK3, CD84, DGKA, MALT1, GCA, XKR8, OLR1, SLC15A4, RHBDF2, APOL6, NFE2L2, FCER1G, IDO1, PRKAR1A, SLAMF7, FCAR, IRF2, ICOSLG, ADORA2A, ZC3H7B, GBA1, BIRC3, CLEC5A, TANK, RBM3, CXCL5, LEMD2, CRLF2, CEMIP2, GNB4, PSME2, CCR5, AQP9, ABCA1, F11R, REL, IL27RA, MAP3K3, IL15RA, IL6R, AEBP2, SELL, CTSL, VEGFA, CLEC4E, IL4R, PSMB2, ST6GALNAC4, FCGR2C, KDM6B, CCR7, STAT5A, PLK3, LCP2, EDN1, GPR84, CCND2, MXD1, GBP4, PML, CD83, SAMHD1, SLFN5, IL6, PTGIR, MEFV, NOCT, MEF2D, CSRNP1, PLXND1, RIGI, CCL7, CD14, TREM1, TMED4, SLC9A6, CD40, TM9SF2, PPP1R15B, DCP1A, TAP1, RIN2, FPR2, FSCN1, FOXP4, MATK, CCL4, TLE3, FADD, LILRB1, CST3, CD274, ACSL1, CLEC4D, AGRN, ZFP36, MT2A, CSF2RB, IL10, LILRA1, STEAP4
Column: Table_3.xlsx-AmpliSeq_Liste_Sign_Genes-Unnamed_12
Caption: were identified in human monocytes and 83 DEGs demonstrated a FC≥2 (Figure 2C and **Supplementary Table S3**)  AmpliSeq_list of significantly changed genes  Click here for additional data file

Paper: PMC10104166
